Source: Rummagene, which extracts columns of genes from supplementary tables. Genes are given as human symbols even where the study used another organism, and not in the table's order.

Genes (16): IPCEF1, CXCL12, SCD5, GLRX, HTR2C, EGR4, RIMS3, CD24, PCDH8, CALB1, ZNF492, RECK, THOP1, ATP1A3, CUX2, DHPS
Column: 1756-6606-1-6.nxml--Gene_Symbol
Caption: using a specific biomarker set derived from alpha-CaMKII+/- mice. In this study, we selected **1**  Differentially Expressed Probes in the Schizophrenic Patients of the Schizophrenia-enriched ClusterCUTL2ZNF492PIP3-ESCD4RIMS3RECKTCF7L2(TCF4)unknownCXCL12GLRXEGR4CD24THOP1ATP1A3DHPSCALB1FLJ10052HTR2CPCDH8

Paper: PMC2562999
